Paper: PMC5325343
Source: Rummagene, which extracts columns of genes from supplementary tables. Genes are given as human symbols even where the study used another organism, and not in the table's order.

Column: oncotarget-07-63003-s002.xlsx-Supplementary_Table_1-Supplementary_Table_1_Genes_upregulated_by_EWS-FLI1_in_the_Gordon_et_al_data_set
Caption: and FDR < 0.01, directly or indirectly, by the expression of the EWS-FLI1 oncoprotein (**Supplementary Table 1**)
Genes (387): AARS1 AASS ABCB6 ABHD6 ABI3BP ACKR3 ACTN2 ADGRB3 ADM ADRB3 AFF1 AKR1C2 AKR1C3 ALK AMER2 ANKRD29 ANLN ANXA3 AP1S3 AP2M1 AP4B1 APCDD1 ARHGAP11A ARHGEF6 ARL2 ARRDC3 ASPM ATAD2 ATP1A1 ATP6V0E2 AURKA BACE2 BARD1 BCL11B BDP1 BHLHE22 BHLHE41 BIRC5 BMP2 BNC1 BRCA2 BUB1 BUB1B CA14 CADM2 CADPS2 CALCB CAPN6 CAV2 CCDC34 CCNA2 CCNB1 CCNB2 CCND1 CD83 CDC20 CDC20B CDC45 CDCA3 CDCA5 CDCA8 CDH12 CDH4 CDH8 CDKN2C CDT1 CENPN CENPU CES1 CHAF1A CIP2A CKAP2 CKS1B CKS2 CLGN CLMP CLSTN2 CLU CNN2 CNTN1 CNTN6 COCH COL21A1 CPEB2 CPNE4 CPS1 CRYGS CTSH CTTNBP2 CUX2 CYYR1 DAB1 DAG1 DAPK1 DAPK2 DCLRE1B DDB2 DDIT4L DEK DHRS13 DIAPH3 DKK2 DLG2 DLGAP5 DNER DOCK2 DOK6 DPP6 DSCC1 DUSP26 DUT DYNC2I2 EBPL EFNB2 EGR2 EMP2 ENPP1 ENPP2 EPB41 EPB41L2 EPDR1 EPHA3 EPHA4 EXO1 EZH2 FADS1 FADS3 FAM111A FAM111B FAM43A FANCD2 FAS FBXO5 FEN1 FGF14 FLRT3 FNBP1 FOS FREM1 FRMD3 FRY FRZB FUCA1 FZD1 FZD4 FZD8 GALNT7 GAS1 GATA2 GBP1 GINS1 GINS2 GINS3 GKN1 GMNN GMPR2 GRK5 GRP GUSB GYG2 H2BC5 H4C3 HCFC1R1 HCLS1 HELLS HIPK1 HMCN1 HMGA1 HNMT HOXD10 HOXD11 HS6ST1 HSD17B2 HSD17B8 HSPB8 IL1RAP IMPDH2 IRS2 ISM2 ITGB2 ITIH3 ITM2A JAKMIP2 JPH1 KAT2B KCNE3 KCNS3 KIF15 KIF20A KIF23 KIF4A KIFC1 KIRREL1 KIT KLHL13 KMO KNL1 KNTC1 KRT17 LACTB2 LBH LDB2 LDHA LGALS1 LHFPL6 LIG1 LIN28B LMO3 LRATD2 LRFN5 LRP10 LRRC4C LSAMP MAFB MAPT MARVELD1 MASTL MATN2 MBD3L2 MCM10 MCM3 MCM5 MCM6 MED25 MEIS1 MELK METTL8 MFAP4 MGARP MGAT4C MICOS13 MKI67 MRGPRF MRPL57 MTFR2 MYBL2 MYCN NANOS1 NCAPG2 NCKAP1L NDST3 NDST4 NDUFA3 NEB NEK11 NELL2 NGFR NHLH2 NKX2-2 NOL4 NPY NPY1R NR0B1 NR2F1 NR4A3 NT5DC1 NTNG1 NUDT1 NUSAP1 OCLN OIP5 OLFML2A OLFML3 ORC6 OTX2 PAM PAQR5 PARM1 PBK PCDH11Y PCDH17 PCDH20 PCDH7 PCLAF PDZRN4 PIMREG PIR PITX2 PLEKHA7 POC1A POLA1 POU4F2 PPP1R1A PRC1 PRKCB PRSS35 PTTG1 RACGAP1 RAD51AP1 RANGRF RAPH1 RBM11 REEP1 RFC4 RFC5 RGS1 RGS5 RHOH RIDA RNASEH2A RNF144B RNF182 ROBO2 RPL39L RRM1 RRM2 RWDD1 SALL1 SCN1A SCNN1G SDK1 SGO2 SH2B3 SH3GL3 SHANK2 SIKE1 SKA2 SKP2 SLAIN1 SLC17A7 SLC24A3 SLC26A2 SLC35A4 SLC35F1 SLC35F3 SLC5A6 SLFN11 SLIT2 SLITRK5 SMC4 SMIM3 SMN1 SMOC2 SNX18 SORD SPATA13 SPC25 SQOR SSX2 STAMBPL1 STEAP1 STEAP2 STIL STXBP6 SUV39H2 SYDE2 SYNPR TACC3 TAFA2 TAFA5 TEX15 TFEC TMEFF2 TMEM200B TMEM47 TMEM71 TMEM97 TNFAIP6 TNNT2 TOP2A TOR1B TRDN TRIB1 TRIM22 TRIM69 TRIP13 TROAP TRPC4 TRPM4 TTK TWIST1 TYMS UBE2C UBE2T UCP2 UHRF1 USP1 VRK1 VWA5A ZC3H13 ZCCHC12 ZIC1 ZIC2 ZNF106 ZRANB3 ZWILCH ZWINT

Column: oncotarget-07-63003-s002.xlsx-Supplementary_Table_3-Supplementary_Table_3_Genes_downregulated_by_ciclopirox_in_A673_and_EW8_cells_Fold_2_and_FDR_0_05
Caption: and FDR < 0.01, directly or indirectly, by the expression of the EWS-FLI1 oncoprotein (**Supplementary Table 1**)
Genes (42): AKR1C3 ALDH1B1 AURKA BTBD17 BTBD6 C7 CCNB1 CCNF CDC20 CDCA3 CEP41 CHCHD10 COL1A2 DIS3L DNAJB1 EARS2 FAM110D GYG2 H1-0 HMMR HSPA1A HSPA1B KIF20A LIN28A MRPL12 MT1X NES PDGFRB PIMREG PLA2G4A PLK1 PRAC1 PRPH PSRC1 PTTG1 QPRT RNFT2 SERPINH1 SLC33A2 SUMO3 TACC3 TNFSF13B

Column: oncotarget-07-63003-s002.xlsx-Supplementary_Table_3-Unnamed_2
Caption: and FDR < 0.01, directly or indirectly, by the expression of the EWS-FLI1 oncoprotein (**Supplementary Table 1**)
Genes (38): ASPM AURKA BCHE BTBD17 CCNB1 CCNF CDC20 CDCA3 CDKN3 CENPA CENPF CKAP2L COL3A1 DLGAP5 DNAJB1 FABP7 GPSM2 H4C3 HMMR HSPA1A HSPA1B HSPA5 KIF14 KIF20A KMO LDB2 LDLR MN1 PIF1 PIMREG PSRC1 PTTG1 RNF175 SUN2 TMT1A TOP2A TROAP TUBB4B
